Paper: PMC11233987 (part 1 of 2)
Source: Rummagene, which extracts columns of genes from supplementary tables. Genes are given as human symbols even where the study used another organism, and not in the table's order.

Column: NIHMS2005243-supplement-4.xlsx-Suppl_Table_S1_b-Unnamed_10; NIHMS2005243-supplement-4.xlsx-Suppl_Table_S1_b-Unnamed_20
Genes (1997): AACS, AAGAB, AASS, ABCB6, ABCB9, ABCD1, ABCD2, ABCD3, ABCE1, ABCF1, ABCF2, ABCF3, ABHD5, ABI1, ABI3, ABL2, ABR, ACAA1, ACACA, ACACB, ACAD8, ACAD9, ACADL, ACADM, ACADS, ACAP1, ACAP2, ACAT1, ACBD3, ACE, ACLY, ACOT1, ACOT7, ACOT9, ACSF2, ACSL1, ACSL4, ACSS2, ACTB, ACTN1, ACTN4, ACY1, ACY3, ACYP1, ADA, ADAR, ADCY6, ADD1, ADH1A, ADH5, ADH7, ADK, ADPGK, ADPRH, ADPRS, AFG1L, AGAP1, AGAP2, AGFG1, AGFG2, AGK, AGO1, AGO2, AGR2, AGRN, AHCTF1, AHCY, AHSA1, AHSG, AIDA, AIFM1, AIMP1, AIMP2, AIP, AKAP9, AKT1, AKT2, ALCAM, ALDH18A1, ALDH2, ALDH5A1, ALDOA, ALDOB, ALDOC, ALG1, ALG11, ALG12, ALG2, ALG5, ALYREF, AMBP, AMD1, AMPD2, AMPD3, ANAPC5, ANK1, ANK3, ANO1, ANXA1, ANXA11, ANXA2, ANXA3, ANXA4, ANXA5, ANXA6, ANXA7, AOC3, AP1B1, AP1G1, AP1G2, AP1M1, AP1M2, AP1S1, AP1S3, AP2A2, AP2B1, AP2M1, AP2S1, AP3B1, AP3D1, AP3M1, AP3S1, APEH, APEX1, API5, APLF, APMAP, APOA1, APOA2, APOA4, APOB, APOBEC3H, APOC1, APOC2, APOC3, APOD, APOE, APOH, APOM, AQP1, AQR, ARAF, ARAP1, ARCN1, ARF1, ARF4, ARF5, ARF6, ARFGEF1, ARFGEF2, ARHGAP45, ARL1, ARL2, ARL3, ARL6IP5, ARL8B, ARMC8, ARPC2, ARPC3, ARPC4, ARPC5, ARPIN, ARRB1, ARRB2, ARSA, ARSB, AS3MT, ASAH1, ASAP1, ASCC2, ASCC3, ASF1A, ASH2L, ASNS, ASPA, ASPG, ASPH, ASPM, ASPN, ATG3, ATG7, ATOX1, ATP5F1E, ATP5ME, ATP5MG, ATP5PD, ATP5PO, ATP6V0A1, ATP6V1D, ATP7B, ATR, ATXN10, AUP1, AZGP1, B3GALT4, BAG3, BAG5, BAG6, BANF1, BANK1, BASP1, BAX, BCAT2, BCCIP, BDH1, BID, BIN1, BIN2, BIRC2, BLMH, BLVRB, BMP2K, BNIP1, BNIP2, BPHL, BPNT1, BPNT2, BRCA2, BRD3, BRK1, BSDC1, BTF3, BTK, BUB3, BUD31, BZW1, C12orf57, C1QB, C1QC, C2, C4BPA, C6orf58, CAB39, CALR, CALU, CAND1, CAP1, CAPG, CAPS2, CARF, CARM1, CASC3, CASD1, CASP1, CASP3, CASP4, CASP6, CASP7, CASP8, CBL, CBLB, CBR1, CBR3, CBR4, CBX1, CBX3, CBX5, CBY2, CCAR1, CCAR2, CCDC6, CCM2, CCN6, CCND1, CCS, CCT6A, CD180, CD2, CD22, CD247, CD2AP, CD34, CD37, CD38, CD3D, CD3G, CD4, CD47, CD48, CD5, CD5L, CD6, CD68, CD79B, CD82, CD8B, CDC23, CDC26, CDC37, CDC40, CDC42, CDC42BPB, CDHR1, CDK5, CDK6, CDV3, CELA1, CELF1, CELF2, CEMIP, CENPU, CEP43, CEPT1, CERT1, CFB, CFDP1, CHD1L, CHD4, CHDH, CHIA, CHID1, CHKB, CHMP5, CHP1, CHPT1, CHUK, CIAO1, CIAO2B, CISD1, CISD2, CKAP4, CLCN3, CLCN5, CLCN7, CLIC1, CLIC4, CLINT1, CLIP1, CLIP2, CLPP, CLU, CLYBL, CMA1, CMBL, CMC1, CMPK2, CMTR1, CNBP, CNDP2, CNN2, CNN3, CNOT1, CNOT2, CNOT4, CNPY2, CNPY3, CNPY4, COA7, COASY, COG1, COG3, COG4, COG5, COG6, COG7, COG8, COMT, COPA, COPB1, COPB2, COPE, COPG1, COPG2, COPS4, COPS5, COPS6, COPS7A, COPS7B, COPS8, COPZ1, COPZ2, COQ6, CORO7, COTL1, COX17, COX5A, COX5B, COX6C, CPAP, CPN2, CPNE1, CPNE3, CPSF3, CPSF6, CPSF7, CPT1A, CPT1C, CR1L, CRBN, CREB1, CREG1, CRIP1, CRIP2, CRIPT, CRK, CRKL, CRLF3, CRP, CRYAB, CRYL1, CSAD, CSDE1, CSE1L, CSF1R, CSK, CSN2, CSN3, CSNK2B, CSPG4, CSRP1, CSRP2, CSTF1, CSTF2, CSTF3, CTBP1, CTBP2, CTDP1, CTH, CTSA, CTSE, CTU1, CTU2, CUL3, CUL4A, CUL4B, CUL5, CUTA, CUTC, CWC15, CWF19L1, CYB5A, CYB5B, CYCS, CYGB, CYLD, CYP21A2, CYRIA, CYRIB, CZIB, DAB2, DAD1, DAG1, DBNL, DCAF7, DCAF8, DCAKD, DCK, DCLK1, DCN, DCPH1, DCPS, DCTN2, DCTN3, DCTN4, DCTN6, DCUN1D1, DCUN1D4, DCXR, DDA1, DDAH1, DDAH2, DDB1, DDI1, DDI2, DDOST, DDR1, DDX1, DDX17, DDX21, DDX3X, DDX42, DDX5, DDX6, DECR1, DECR2, DEGS1, DEK, DENR, DERA, DERL3, DERPC, DET1, DFFA, DFFB, DGUOK, DHCR7, DHDH, DHFR, DHRS1, DHRS4, DHRS7, DHX15, DHX29, DHX30, DHX36, DHX9, DIP2B, DIS3, DLD, DLG1, DLL3, DNM1L, DNM2, DNMT1, DNPEP, DOCK1, DOCK2, DOCK5, DOCK8, DOHH, DOK3, DPEP1, DPH5, DPH7, DPM1, DPP3, DPP4, DPP7, DPP8, DPP9, DPYD, DRG1, DRG2, DSC3, DSG2, DTD1, DTD2, DTX3L, DUS3L, E2F4, EBP, ECH1, ECI1, ECPAS, EDC4, EDEM2, EDF1, EEA1, EED, EEF1A1, EEF1B2, EEF1D, EEF1G, EEF2, EEFSEC, EFEMP1, EFHD2, EFL1, EGFR, EHD1, EHD2, EHD3, EHD4, EHMT1, EI24, EIF1, EIF2A, EIF2D, EIF3A, EIF3B, EIF3C, EIF3D, EIF3E, EIF3F, EIF3G, EIF3H, EIF3I, EIF3K, EIF3L, EIF3M, EIPR1, ELAVL1, ELMO1, ELMO2, ELOB, ELOC, ELP1, ELP2, ELP3, ELP4, EMB, EMC1, EMC10, EMC2, EMC4, EMC7, EMC8, EMD, EME2, ENAH, ENPP2, ENPP4, ENPP5, ENSA, ENY2, EPB41, EPG5, EPHA2, EPHB6, EPN1, EPPK1, EPS15, EPS8, ERAP1, ERBIN, ERH, ERMP1, ERO1A, ERP29, ERP44, ERVMER34-1, ESRP1, ESYT1, ESYT2, ETFA, ETFB, ETHE1, ETNK1, ETV6, EVA1C, EVC2, EVL, EWSR1, EXOC1, EXOC2, EXOC4, EXOC8, F11R, F13A1, F13B, FABP1, FABP4, FABP5, FABP7, FAF1, FAF2, FAHD1, FAIM, FAM3A, FAM3C, FAM3D, FARP1, FARP2, FAS, FBLN1, FBLN5, FBN1, FBXL8, FBXO22, FBXO4, FBXO6, FCAMR, FCHO1, FCN1, FCSK, FDPS, FDX1, FDX2, FEN1, FER, FERMT3, FETUB, FEZ2, FGD2, FGD3, FGR, FHIT, FHL1, FHL3, FHOD1, FIS1, FKBP2, FKBP3, FKBP4, FKBP5, FLII, FLNA, FLNB, FLNC, FLOT1, FMNL1, FMNL2, FMO1, FMO2, FMO5, FN1, FN3K, FNBP1, FNTA, FOCAD, FOLR2, FOXK1, FOXP1, FRG1, FRK, FRY, FSCN1, FUBP1, FUS, FUT7, FXR1, FYB1, G3BP1, G3BP2, G6PD, GABPA, GAK, GALC, GALE, GALK1, GALK2, GALM, GALNS, GALT, GAMT, GANAB, GANC, GBP1, GBP2, GBP4, GBP5, GCAT, GCC1, GCDH, GCN1, GDE1, GDPD1, GET3, GFM1, GFPT1, GGA2, GGCT, GGH, GGPS1, GGT1, GIPC1, GIT1, GIT2, GLIPR2, GLOD4, GLRX3, GLRX5, GLTP, GMDS, GMEB2, GMFB, GMFG, GMIP, GMPPA, GMPPB, GMPR, GMPR2, GNA11, GNA13, GNA14, GNAI2, GNAI3, GNAQ, GNB1, GNE, GNL1, GNMT, GNPNAT1, GNS, GOPC, GOSR2, GPC6, GPD1L, GPD2, GPHN, GPN1, GPSM3, GPX1, GPX3, GPX4, GRAP, GRAP2, GRB2, GRB7, GRHPR, GRK6, GRWD1, GSDMD, GSK3A, GSK3B, GSTA3, GSTA4, GSTM1, GSTM2, GSTM4, GSTM5, GSTO1, GSTP1, GSTT1, GSTT2, GSTZ1, GSX1, GTF2B, GTPBP4, H1-0, HABP2, HACD3, HADHA, HADHB, HAGH, HARS1, HAT1, HAX1, HBS1L, HCCS, HCFC1, HCK, HCLS1, HDDC2, HDGF, HDHD2, HDHD3, HEBP1, HELZ, HEPH, HERC2, HERC4, HERC6, HES6, HEXA, HEXB, HGFAC, HGH1, HGS, HIBCH, HIC2, HID1, HINT1, HINT2, HINT3, HIP1, HIP1R, HIPK4, HK1, HK2, HK3, HKDC1, HLA-DMA, HM13, HMGB1, HMGB2, HMGB3, HMGCL, HNMT, HNRNPC, HNRNPD, HNRNPF, HNRNPK, HNRNPL, HNRNPM, HNRNPU, HOOK1, HPF1, HPRT1, HPSE, HRG, HSBP1, HSD17B10, HSDL1, HSDL2, HSPA9, HSPB1, HSPB8, HTRA2, HUWE1, HVCN1, HYKK, HYOU1, IAH1, ICAM1, ICAM2, ICOSLG, IDE, IDH3A, IDI1, IDS, IFIH1, IFIT1, IFIT3, IGF2R, IKBKB, IKZF1, IL16, IL18, IL2RG, ILF2, ILF3, ILK, ILKAP, IMPA1, INF2, INMT, INPP5D, INPPL1, INSR, INTS9, IPO11, IPO4, IPO5, IPO9, IQUB, IRAK1, IRAK4, IRF5, IRF6, IRF8, IRF9, IRGM, ISG15, ISOC1, IST1, ISYNA1, ITCH, ITIH1, ITIH2, ITIH3, ITIH4, ITIH5, ITPA, ITPR1, ITPR2, ITPR3, ITSN2, IVD, IVNS1ABP, IWS1, JAK1, JCHAIN, KANK2, KCNE5, KCNN4, KHSRP, KIF1B, KIF5B, KIFAP3, KIN, KLC3, KLC4, KLK1, KLKB1, KMT2B, KMT2D, KNG1, KPNB1, KSR1, KYAT3, KYNU, LACC1, LAGE3, LAMP1, LAMP2, LARP1, LARP4, LASP1, LBH, LBP, LBR, LCAT, LCK, LCP2, LDHA, LDHB, LETM1, LGMN, LIFR, LIMA1, LIMD2, LIMS1, LMAN1, LMAN2, LMCD1, LMF1, LMF2, LMNA, LMOD1, LPIN1, LPP, LPXN, LRBA, LRCH1, LRCH4, LRP1, LRRK1, LRRK2, LRRN4, LSG1, LSM1, LSM12, LSM2, LSM3, LSM4, LSM5, LSM6, LSM7, LSM8, LSP1, LSS, LTBP4, LTN1, LUM, LUZP1, LXN, LY6D, LY6E, LY75, LYAR, LYN, LYRM4, LYVE1, LZIC, MAGT1, MALT1, MANBA, MANF, MAP1S, MAP2, MAP4, MAPK1, MASP2, MAST2, MAT2B, MATR3, MAVS, MAX, MBNL1, MBNL2, MBP, MCAT, MCCC1, MCCC2, MCEE, MCM2, MCM3, MCM4, MCM5, MCM6, MCM7, MCMBP, MCTS1, MCU, MECR, MEF2C, MEMO1, MESD, MFAP5, MFGE8, MGAT1, MGAT2, MGST1, MIA2, MIB1, MICOS13, MIF, MLEC, MLKL, MMAA, MMAB, MMGT1, MMP2, MMS19, MOB2, MOCS1, MOGS, MON1A, MON2, MPC2, MPEG1, MPI, MRC1, MRC2, MRI1, MRM3, MRPL58, MRS2, MRTFB, MSH2, MSH6, MSI2, MSRA, MT-ATP8, MT-CO2, MT-CYB, MTA2, MTAP, MTCH2, MTDH, MTF2, MTHFS, MTMR6, MTOR, MTPN, MTREX, MTX1, MVP, MYC, MYCBP, MYD88, MYDGF, MYG1, MYH10, MYH11, MYH14, MYH9, MYL1, MYL6, MYLK, MYO15A, MYO1B, MYO1C, MYO1F, MYO1G, MYO5B, MYO6, MYOF, MYOM1, MZB1, NAA15, NAA50, NAAA, NAB2, NAGA, NAGK, NAMPT, NAPSA, NASP, NCALD, NCBP2, NCDN, NCEH1, NCF2, NCF4, NCK2, NCKAP1, NDE1, NDRG1, NDRG2, NDRG3, NEDD4, NEDD8, NEK7, NEK9, NELFA, NEMF, NFIC, NFIX, NFKB1, NFKB2, NFKBIA, NFKBIB, NFKBIE, NFU1, NFYC, NGLY1, NID1, NID2, NISCH, NIT1, NIT2, NLRC3, NME1, NME2, NMI, NMT1, NMT2, NOB1, NOL10, NOMO1, NONO, NOP16, NOP2, NOP56, NOS1, NOVA1, NPC2, NPL, NPLOC4, NPM1, NPM3, NQO1, NQO2, NR2C2, NRBP1, NRDC, NSA2, NSDHL, NSF, NSUN2, NT5C, NTF3, NTMT1, NUB1, NUBP1, NUBP2, NUCB1, NUCB2, NUCKS1, NUDC, NUDT16L1, NUDT21, NUDT3, NUDT5, NUDT9, NUFIP2, NUMA1, NUP58, NUTF2, OASL, OAT, OBP2A, ODR4, OGA, OGFR, OGT, OLA1, OPA1, OPLAH, ORM1, OS9, OSBP, OSGEP, OSTC, OSTF1, OTUB1, OVCA2, OXR1, OXSR1, P2RX4, P4HB, PA2G4, PABPC1, PACS1, PADI2, PAF1, PAFAH1B1, PAIP1, PAK1, PAK2, PAK3, PAK4, PALD1, PALLD, PALMD, PALS1, PANK3, PAOX, PARK7, PARN, PARP1, PARP3, PARVA, PARVG, PAX5, PAXX, PBDC1, PBRM1, PCBP1, PCCA, PCCB, PCNA, PCNP, PCNT, PDCD4, PDCD5, PDCD6, PDCL3, PDE12, PDE1B, PDE2A, PDE3A, PDE6D, PDIA3, PDIA4, PDIA5, PDIA6, PDK2, PDRG1, PDXK, PEA15, PEBP1, PECR, PEF1, PELO, PEPD, PEX19, PFDN1, PFDN2, PFDN5, PFDN6, PGAM1, PGGHG, PGK1, PGM1, PGM2, PGM3, PGP, PGS1, PHAX, PHB1, PHB2, PHF23, PHF5A, PHGDH, PHPT1, PICK1, PIGB, PIGK, PIGR, PIGS, PIMREG, PIP, PLAC8, PLCB3, PLCG1, PLCG2, PLCH1, PLCL2, PLD3, PLD4, PLEC, PLEK, PLIN1, PLIN2, PLIN3, PLIN4, PLRG1, PLTP, PML, PMM2, PMPCB, PNKP, PNPO, PNPT1, POLR2A, POLR2B, POLR2C, POLR2I, POLR3C, POMC, PON1, PON2, PON3, POP7, PPCS, PPIA, PPIB, PPID, PPIH, PPIL1, PPIL4, PPM1A, PPM1F, PPM1G, PPME1, PPP1CA, PPP1CB, PPP1R12A, PPP1R13B, PPP1R13L, PPP1R2, PPP1R3A, PPP4C, PPP4R1, PPP4R2, PPP5C, PPP6R1, PPP6R3, PPT1, PPT2, PPWD1, PRDX1, PRDX2, PRDX3, PRDX4, PRDX5, PRDX6, PREB, PRELP, PREP, PREX1, PRG2, PRG4, PRKRA, PRMT1, PROC, PROCR, PROS1, PRPF19, PRPS1, PRPS2, PRRC1, PSIP1, PSMD1, PSMD2, PSMD3, PSMD4, PSMD5, PSMD6, PSMD7, PSMD8, PSMD9, PSME1, PSME2, PSME3, PSME4, PSMG1, PSMG2, PSMG3, PSMG4, PSPC1, PTBP1, PTBP2, PTBP3, PTCD1, PTER, PTGFRN, PTGR1, PTGR2, PTGR3, PTH2, PTK2, PTK2B, PTK7, PTMA, PTMS, PTPA, PTPN2, PTPRC, PTPRE, PTPRK, PTPRM, PTS, PUF60, PURA, PURB, PUS10, PUS3, PUS7, PYCR2, PYGB, PYGL, PYHIN1, PYM1, PZP, QDPR, QKI, QSOX1, QSOX2, RAB14, RAB15, RAB18, RAB1A, RAB1B, RAB21, RAB2A, RAB30, RAB32, RAB35, RAB3A, RAB3D, RAB43, RAB4A, RAB4B, RAB5A, RAB5B, RAB5C, RAB7A, RAB8B, RAB9A, RABL6, RAC1, RAC2, RAC3, RACK1, RAE1, RALA, RALB, RALY, RAMAC, RAN, RAP1B, RASA3, RBBP4, RBBP6, RBBP7, RBBP9, RBM10, RBM12, RBM14, RBM26, RBM3, RBM38, RBM39, RBM46, RBM47, RBM4B, RBM7, RBM8A, RBP1, RBP2, RBPJ, RBX1, RCC1, RCC2, RCN1, RCN2, RCN3, RDH11, RDH14, REEP5, REL, RELB, RELCH, RENBP, REPS1, REPS2, RER1, RFK, RFT1, RFTN1, RGS10, RGS11, RGS14, RGS22, RHEB, RHOA, RHOG, RHOT1, RIDA, RIGI, RIN3, RIOX2, RIPK1, RIPK2, RIPK3, RIPK4, RMC1, RMDN3, RMI1, ROCK1, RPE, RPIA, RPL14, RPN1, RPN2, RRAD, RRAS, RRBP1, RRM1, RSRC2, RSU1, RTCA, RTCB, RTF1, RTF2, RTN1, RTN3, RTN4, RTRAF, RUFY1, RWDD4, S100A6, SAA4, SACM1L, SAE1, SAFB, SALL2, SAMM50, SAR1A, SAR1B, SARAF, SARDH, SARNP, SART3, SASH3, SATB1, SBDS, SCFD1, SCFD2, SCLY, SCN2A, SCP2, SCPEP1, SCRIB, SCRN2, SCRN3, SCYL1, SCYL3, SDHA, SDHB, SEC13, SEC62, SEC63, SELENOP, SELL, SERPINF1, SERPINF2, SET, SETD2, SETD3, SETD7, SF3A1, SF3A2, SF3A3, SF3B1, SF3B3, SF3B4, SF3B5, SF3B6, SFPQ, SFXN1, SFXN3, SGK3, SGPL1, SGTA, SH2B1, SHPK, SIDT2, SIK3, SIL1, SIN3B, SIPA1, SKAP1, SKAP2, SKP1, SLC12A7, SLC25A10, SLC25A19, SLC25A6, SLC30A5, SLC30A7, SLC33A1, SLC44A1, SLFN5, SMAD4, SMAP2, SMARCB1, SMC1A, SMC2, SMG7, SMPDL3A, SMR3A, SMU1, SND1, SNF8, SNRPA, SNRPD1, SNRPD2, SNRPD3, SNTA1, SNTB1, SNTB2, SNX1, SNX12, SNX18, SNX2, SNX27, SNX3, SNX9, SOAT1, SORBS3, SOS2, SP100, SPAG1, SPART, SPAST, SPCS1, SPCS2, SPCS3, SPEG, SPG21, SPHK2, SPP2, SQOR, SRA1, SRC, SREK1, SRP14, SRP19, SRP54, SRP68, SRPRA, SRPRB, SRR, SRRM2, SRSF1, SRSF2, SRSF3, SRSF4, SRSF5, SRSF6, SRSF7, SRSF9, SS18, SSBP1, SSH1, SSH2, SSH3, SSRP1, SSU72, ST14, ST6GAL1, STAB1, STAB2, STAT1, STAT2, STAT4, STAT6, STAU1, STIM1, STING1, STIP1, STK10, STK24, STK26, STK38, STK39, STK4, STMN1, STN1, STOM, STRAP, STRN, STRN3, STT3A, STT3B, STUB1, STX12, STX17, STX18, STX5, STX6, SULT1A1, SUMO1, SUMO2, SUOX, SUPT6H, SURF2, SURF4, SUSD2, SYAP1, SYK, SYMPK, SYNC, SYNJ1, SYPL1, SYVN1, SZRD1, TACC2, TAMM41, TAOK3, TAP1, TAP2, TAPBP, TBCA, TBCB, TBCD, TBCE, TBCEL, TBCK, TBL2, TCAF2, TCEA1, TCF20, TDRD3, TDRD5, TECR, TENM4, TES, TEX10, TFRC, TGM2, THOC2, THOC6, THOP1, THRB, THRSP, THSD1, THY1, TIA1, TIAL1, TIFA, TIGAR, TIMM10, TIMM13, TIMM8B, TIPRL, TJP2, TKFC, TKT, TLE3, TLE4, TLK2, TLN1, TMA7, TMCO1, TMED4, TMED5, TMED9, TMOD3, TMTC3, TMX1, TMX2, TMX3, TNPO1, TNPO3, TOM1, TOMM34, TOMM40, TOP2B, TOR1B, TPBGL, TPD52, TPD52L1, TPD52L2, TPK1, TPM1, TPM3, TPM4, TPP1, TPP2, TPPP3, TPR, TPRKB, TPT1, TRA2A, TRA2B, TRABD, TRAF5, TRAP1, TRAPPC14, TREX1, TRIM28, TRIP4, TRMT61A, TRNT1, TRPC4, TRPM7, TSEN34, TSLIG1, TSN, TSNAX, TSR1, TSR2, TSSC4, TTC17, TTC38, TTC7B, TUFM, TUT4, TUT7, TWF1, TWF2, TXNL1, TXNRD1, TXNRD2, TYRP1, TYW5, U2AF2, UACA, UAP1, UBA1, UBA5, UBA6, UBAP2, UBE2H, UBE2I, UBE2M, UBE2N, UBE2O, UBE3A, UBE4A, UBFD1, UBL4A, UBL5, UBR3, UBR4, UBR7, UBXN1, UBXN4, UBXN7, UCHL1, UCHL3, UCHL5, UCK1, UEVLD, UFC1, UFD1, UFL1, UFM1, UFSP2, ULK1, UMPS, UPF1, UPF2, UPP1, UQCR10, UQCR11, UQCRB, UQCRC1, UQCRC2, UQCRH, UQCRQ, USB1, USH1G, USO1, USP9X, VAC14, VAMP8, VAPA, VAPB, VASP, VAT1, VAV1, VAV2, VAV3, VBP1, VCAM1, VCL, VDAC1, VDAC2, VDAC3, VHL, VILL, VMAC, VPS16, VPS18, VPS25, VPS29, VPS35, VPS36, VPS45, VPS4B, VPS51, VPS52, VPS53, VRK1, VRK3, VSIR, VSX2, VTA1, VTI1B, VWA8, WAS, WASF2, WASL, WBP2, WDFY2, WDFY3, WDFY4, WDR1, WDR11, WDR12, WDR13, WDR26, WDR37, WDR48, WDR5, WDR73, WDR77, WDR82, WDR89, WDR91, WIPF1, WIPF3, WIPI2, WNK1, WNT6, XDH, XPO1, XPO5, XPO7, XRCC5, XRCC6, XRN2, XYLB, YAP1, YIF1A, YIPF2, YIPF3, YKT6, ZAP70, ZBP1, ZC3H4, ZER1, ZFPL1, ZHX2, ZMPSTE24, ZNRD2, ZPR1, ZW10, ZYX, ZZEF1

Column: NIHMS2005243-supplement-4.xlsx-Suppl_Table_S1_c-Unnamed_33
Genes (41): AIM2, ANAPC11, AOC1, APBB1IP, ARMC5, BLVRA, BRAF, CES1, CNOT6, CSF1, DMAP1, F10, F12, F13B, FABP1, FABP3, FABP4, FABP5, FABP6, HSH2D, IGFBP3, IL21R, KNG1, LAT, LAX1, MLX, MYLK2, NCOA5, NNMT, OSMR, PCSK5, PEX7, PFKL, PHKA2, PNLIP, PYGL, REG3G, RFXAP, SAA4, TF, TP53RK

Column: NIHMS2005243-supplement-4.xlsx-Suppl_Table_S1_d-Unnamed_40
Genes (1000): ACAA1, ACAT1, ACOD1, ADCY8, ADNP2, AHCY, ALDH5A1, ALG6, ALG9, ALYREF, AMT, AQP5, ATP5PF, ATP6V0A1, ATP6V1D, ATP6V1F, AXL, AZGP1, BCAS2, BNIP1, BSPRY, C1RL, C9orf78, CADM4, CASK, CBLC, CCT6A, CDCP1, CDK18, CHD1, CKLF, CMC2, CNN1, COBL, CSE1L, CXCL12, DGAT1, DIS3, DNAAF10, DTNA, EEFSEC, EHBP1, EHF, EPCAM, ERCC4, ERG28, FAAH, FERMT3, FOLR1, FOXC1, GCNT1, GINS4, GPAM, GPT, GPX2, GRHL1, GTF2B, HCFC2, HEY2, ICA1, INPP5D, INPPL1, KANK4, KIAA1217, MAP7, MAPKAP1, MAPT, MAU2, MGST3, MT-ATP8, MT-CO2, MTX2, NDUFAF1, NFIA, NGEF, NTRK2, NUDT16L1, OBSL1, OCLN, OMP, PAM16, PAX9, PBK, PBX1, PCP4, PHGDH, PITX1, PKP3, POF1B, POLR1C, POLR1D, POLR1F, POLR2A, POLR2B, POLR2C, POLR2D, POLR2G, POLR2I, POLR2J, POLR3B, POLR3C, POLR3F, POLR3K, PPIP5K1, PPIP5K2, PPM1K, PRSS8, PTGES2, RAB17, RAB25, RBM17, RBPJ, RDH13, RGS11, RIN1, RINT1, RIPK4, RIT1, RMC1, RMDN3, RMI1, RNF13, RNF14, RNF25, RNF31, RNF34, RNH1, RO60, ROBO1, ROBO2, ROCK1, ROCK2, RP2, RPA1, RPAP1, RPAP2, RPAP3, RPE, RPF2, RPIA, RPL14, RPN1, RPN2, RPP14, RPP30, RPP38, RPP40, RPRD2, RPTOR, RRAGA, RRAGC, RRAS, RRAS2, RRBP1, RRM1, RRP12, RRS1, RSBN1, RSRC2, RSRP1, RSU1, RTCA, RTCB, RTF1, RTF2, RTKN, RTN1, RTN3, RTN4, RTP4, RTRAF, RUFY1, RUFY2, RUFY3, RUNDC1, RUNX1, RUNX3, RUSF1, RWDD4, RXRA, RYR2, S100A6, SAA4, SAAL1, SACM1L, SACS, SAE1, SAFB, SAFB2, SALL2, SAMM50, SAR1A, SAR1B, SARAF, SARDH, SARM1, SARNP, SART3, SASH1, SASH3, SATB1, SBDS, SBNO1, SCAF4, SCAF8, SCFD1, SCFD2, SCLY, SCN4B, SCPEP1, SCRIB, SCRN1, SCRN2, SCRN3, SCYL1, SCYL2, SDE2, SDF2, SDHA, SDHB, SDSL, SEC13, SEC62, SEC63, SECISBP2L, SELENOO, SELENOP, SELENOS, SELENOT, SENP3, SENP7, SEPHS2, SEPTIN1, SEPTIN10, SEPTIN11, SEPTIN2, SEPTIN3, SEPTIN4, SEPTIN5, SEPTIN6, SEPTIN7, SEPTIN8, SEPTIN9, SERF2, SERPINA10, SESN2, SET, SETD2, SETD3, SETD6, SETD7, SF3A1, SF3A2, SF3A3, SF3B1, SF3B3, SF3B4, SF3B5, SF3B6, SFPQ, SFR1, SFRP1, SFXN1, SFXN2, SFXN3, SGCD, SGF29, SGK3, SGPL1, SGPP1, SGSM3, SGTA, SH2B1, SHC1, SHFL, SHOC2, SHPK, SIAE, SIDT1, SIDT2, SIK2, SIK3, SIKE1, SIL1, SIN3A, SIN3B, SIPA1, SIRPA, SIT1, SKAP1, SKAP2, SKIC8, SKP1, SLC25A16, SLC30A5, SLC30A7, SLC32A1, SLC37A4, SLFN5, SLK, SLMAP, SLTM, SLU7, SMAD1, SMAD2, SMAD3, SMAD4, SMAP1, SMAP2, SMARCB1, SMC1A, SMC2, SMC3, SMC4, SMC6, SMCO1, SMCR8, SMG1, SMG5, SMG7, SMG8, SMG9, SMNDC1, SMR3A, SMU1, SMUG1, SMYD3, SMYD5, SND1, SNF8, SNIP1, SNRK, SNRPA, SNRPD1, SNRPD2, SNRPD3, SNTA1, SNTB1, SNTB2, SNW1, SNX1, SNX12, SNX14, SNX15, SNX16, SNX17, SNX18, SNX2, SNX24, SNX27, SNX29, SNX3, SNX30, SNX33, SNX4, SNX5, SNX6, SNX7, SNX8, SNX9, SOAT1, SON, SORBS3, SOS1, SOS2, SP1, SP100, SP110, SP2, SPAG1, SPAG7, SPART, SPAST, SPC25, SPCS1, SPCS2, SPCS3, SPEG, SPG21, SPG7, SPHK1, SPHK2, SPI1, SPICE1, SPIN1, SPON1, SPP2, SPRY4, SPTA1, SPTBN1, SQOR, SRA1, SRBD1, SRC, SREK1, SRP14, SRP19, SRP54, SRP68, SRPK1, SRPK2, SRPRA, SRPRB, SRR, SRRM1, SRRM2, SRRT, SRSF1, SRSF2, SRSF3, SRSF4, SRSF5, SRSF6, SRSF7, SRSF9, SS18, SSBP1, SSH1, SSH2, SSH3, SSPN, SSRP1, SSU72, ST14, ST6GAL1, STAB1, STAB2, STAG1, STAG2, STAM, STAM2, STAP1, STAP2, STAT1, STAT2, STAT3, STAT4, STAT6, STAU1, STIM1, STIM2, STING1, STIP1, STK10, STK11, STK16, STK24, STK26, STK3, STK38, STK39, STK4, STMN1, STN1, STOM, STRAP, STRBP, STRN, STRN3, STRN4, STS, STT3A, STT3B, STX11, STX12, STX16, STX17, STX18, STX2, STX4, STX5, STX6, STX7, STX8, STYX, SUGP1, SULT1A1, SUMF1, SUMF2, SUMO1, SUMO2, SUMO3, SUOX, SUPT5H, SUPT6H, SUPV3L1, SURF2, SURF4, SURF6, SUSD2, SUZ12, SVEP1, SVIL, SWI5, SYAP1, SYBU, SYK, SYMPK, SYN1, SYN2, SYNC, SYNE1, SYNE2, SYNJ1, SYNJ2, SYNRG, SYPL1, SYT1, SYTL1, SYTL3, SYTL4, SYVN1, SZRD1, TAB1, TAB2, TACC1, TACC2, TACC3, TACO1, TAF10, TAF5, TAF5L, TAF6, TAF9, TAMM41, TANC1, TANK, TAOK2, TAOK3, TAP1, TAP2, TAPBP, TAPT1, TARBP2, TBCA, TBCB, TBCC, TBCD, TBCE, TBCEL, TBCK, TBK1, TBL1X, TBL2, TBL3, TBPL1, TBPL2, TBXAS1, TCAF2, TCEA1, TCF20, TCF25, TDRD3, TDRD5, TDRD7, TDRP, TECR, TELO2, TENM4, TEP1, TES, TESC, TEX10, TEX2, TFAM, TFCP2, TFDP1, TFE3, TFEB, TFPI, TFRC, TGM1, TGM2, TGS1, THADA, THBS3, THBS4, THEM4, THEM6, THOC1, THOC2, THOC3, THOC5, THOC6, THOC7, THOP1, THRB, THRSP, THSD1, THTPA, THY1, THYN1, TIA1, TIAL1, TIFA, TIFAB, TIGAR, TIMD4, TIMM10, TIMM13, TIMM29, TIMM44, TIMM50, TIMM8B, TIMP2, TIPRL, TJAP1, TJP2, TKFC, TKT, TKTL2, TLE3, TLE4, TLE5, TLK2, TLN1, TLN2, TLR3, TLR9, TMA16, TMA7, TMC8, TMCO1, TMED2, TMED3, TMED4, TMED5, TMED8, TMED9, TMEM120A, TMF1, TMLHE, TMOD2, TMOD3, TMTC3, TMTC4, TMX1, TMX2, TMX3, TMX4, TNIP1, TNIP2, TNPO1, TNPO2, TNPO3, TNS2, TOE1, TOM1, TOMM34, TOMM40, TOP1, TOP2A, TOP2B, TOP3B, TOR1A, TOR1B, TOR2A, TOR4A, TOX4, TPBGL, TPCN1, TPD52, TPD52L1, TPD52L2, TPK1, TPM1, TPM3, TPM4, TPMT, TPP1, TPP2, TPPP, TPPP3, TPR, TPRG1L, TPRKB, TPT1, TRA2A, TRA2B, TRABD, TRADD, TRAF1, TRAF2, TRAF3, TRAF5, TRAF6, TRAM1, TRAP1, TREX1, TRIM2, TRIM21, TRIM24, TRIM28, TRIM3, TRIOBP, TRIP12, TRIP4, TRIP6, TRIR, TRMT1, TRMT11, TRMT1L, TRMT44, TRMT5, TRMT61A, TRNT1, TRPC4, TRPM7, TRPV2, TRUB1, TSC1, TSC2, TSEN2, TSEN34, TSN, TSNAX, TSPO, TSR1, TSR2, TSSC4, TSTD3P, TTC1, TTC17, TTC27, TTC32, TTC38, TTC4, TTC5, TTC7A, TTC7B, TTC9C, TTI1, TTL, TTPA, TTPAL, TTYH3, TULP3, TULP4, TUSC2, TUT4, TUT7, TWF1, TWF2, TXLNA, TXNIP, TXNL1, TXNRD1, TXNRD2, TXNRD3, TYK2, TYW1, TYW5, U2AF1, U2AF2, U2SURP, UACA, UAP1, UBA1, UBA3, UBA5, UBA6, UBAC1, UBAP1, UBAP2, UBE2C, UBE2H, UBE2I, UBE2K, UBE2M, UBE2N, UBE2O, UBE2Z, UBE3A, UBE3B, UBE3C, UBE3D, UBE4A, UBE4B, UBFD1, UBL4A, UBL5, UBL7, UBR1, UBR2, UBR3, UBR4, UBR5, UBR7, UBTF, UBXN1, UBXN4, UBXN6, UBXN7, UCHL1, UCHL3, UCHL5, UCK1, UCK2, UCKL1, UEVLD, UFC1, UFD1, UFL1, UFM1, UFSP1, UFSP2, UGDH, UHRF2, UIMC1, ULK1, ULK3, UMPS, UNK, UNKL, UPP1, URGCP, URM1, USB1, USE1, USF2, USH1G, USO1, USP9X, UTP15, UTP18, UTP23, UVRAG, VAC14, VAMP4, VAMP7, VAMP8, VAPA, VAPB, VASN, VASP, VAT1, VAT1L, VAV1, VAV2, VAV3, VCAM1, VCL, VDAC1, VDAC2, VDAC3, VGLL4, VHL, VILL, VIPAS39, VMA21, VMAC, VMP1, VNN1, VPS11, VPS16, VPS18, VPS25, VPS28, VPS29, VPS35, VPS36, VPS39, VPS41, VPS45, VPS4A, VPS4B, VPS50, VPS51, VPS52, VPS53, VPS54, VPS8, VRK1, VRK2, VRK3, VSIR, VTA1, VTI1A, VTI1B, VWA8, VWF, WAC, WAPL, WAS, WASF2, WASF3, WASHC1, WASL, WBP11, WBP2, WBP4, WDFY1, WDFY2, WDFY3, WDFY4, WDHD1, WDR1, WDR11, WDR12, WDR13, WDR18, WDR20, WDR26, WDR33, WDR37, WDR4, WDR41, WDR43, WDR44, WDR45, WDR45B, WDR47, WDR48, WDR5, WDR54, WDR55, WDR59, WDR6, WDR7, WDR70, WDR73, WDR74, WDR76, WDR81, WDR82, WDR89, WDR90, WDR91, WDTC1, WHR1, WIPF1, WIPF2, WIPF3, WIPI1, WIPI2, WIZ, WLS, WNK1, WNK2, WNT6, WWC2, WWOX, WWP2, XAB2, XAF1, XBP1, XDH, XIAP, XPO1, XPO4, XPO5, XPO6, XPO7, XPOT, XRCC1, XRCC4, XRCC5, XRCC6, XRN1, XRN2, XYLB, YAP1, YDJC, YIF1A, YIF1B, YIPF2, YIPF3, YIPF4, YIPF5, YIPF6, YKT6, YLPM1, YPEL5, YRDC, ZAP70, ZBP1, ZC3H4, ZCRB1, ZEB2, ZER1, ZFP14, ZFPL1, ZFR, ZGPAT, ZHX2, ZMAT2, ZMIZ1, ZMIZ2, ZMYM2, ZNF22, ZNF24, ZNF592, ZNFX1, ZNRD2, ZNRF2, ZPR1, ZUP1, ZW10, ZYX, ZZEF1

Column: NIHMS2005243-supplement-4.xlsx-Suppl_Table_S1_e-Table_S1_e_Lymph_proteome
Genes (703): AASS, ABCB6, ABCF1, ABI3, ACACB, ACAD8, ACAP1, ACBD3, ACE, ACOT1, ACOT7, ACSL1, ACTN1, ADPGK, ADPRH, AFG1L, AGK, AGR2, AGRN, AHSG, AIMP1, AKAP9, ALCAM, ALDH18A1, ALDH5A1, ALG11, ALG2, ALG5, AMBP, AMD1, ANK3, ANO1, ANXA1, AP1M1, APMAP, APOA1, APOA2, APOA4, APOB, APOC1, APOC3, APOH, APOM, ARF4, ARF6, ARFGEF2, ARHGAP45, ARPC2, ARPC3, ARRB1, ARSA, AS3MT, ASF1A, ASNS, ASPG, ASPH, ASPN, ATP5F1E, ATP5ME, ATP5MG, ATP5PD, ATP5PO, ATP6V0A1, ATP7B, AUP1, AZGP1, BANK1, BAX, BCAT2, BIN2, BPNT1, BPNT2, BRCA2, C2, C4BPA, CALR, CAP1, CASP1, CASP3, CASP8, CBL, CBX1, CBX3, CBX5, CCDC6, CCND1, CD180, CD2, CD22, CD247, CD3G, CD4, CD48, CD5, CD6, CD79B, CD82, CDC26, CDHR1, CELA1, CELF2, CEPT1, CFB, CHDH, CHIA, CHID1, CHPT1, CISD1, CKAP4, CLCN3, CLCN5, CLCN7, CLIC1, CLIP2, CMBL, CMC1, CNPY2, COG6, COMT, COPG1, COPZ2, CORO7, COTL1, COX5A, COX5B, COX6C, CPN2, CPT1A, CPT1C, CREG1, CRIP1, CRIP2, CRLF3, CRP, CRYAB, CSF1R, CSK, CSRP2, CSTF3, CTH, CTSE, CYB5B, CYGB, CYLD, CYRIA, CYRIB, DAD1, DCAKD, DCN, DCXR, DDAH1, DDOST, DDX21, DDX3X, DEGS1, DERA, DERL3, DFFB, DGUOK, DHCR7, DHDH, DHRS4, DHRS7, DHX9, DOCK1, DOCK8, DPEP1, DPH5, DPM1, DPYD, DSC3, DTD2, EBP, EEF1B2, EFEMP1, EFHD2, EGFR, EHD2, EI24, EIF3A, EIF3D, EIF3G, EMC1, EMC10, EMC2, EMC4, EMC7, EMC8, ENAH, ENPP2, ENY2, EPPK1, EPS8, ERH, ERO1A, ERVMER34-1, ESYT2, ETNK1, EVL, F11R, F13B, FABP1, FABP4, FABP5, FABP7, FAF2, FAM3C, FAM3D, FARP1, FARP2, FBLN5, FBN1, FCAMR, FCHO1, FERMT3, FETUB, FEZ2, FGR, FHIT, FHL1, FKBP2, FMO5, FN3K, FNBP1, FOCAD, FOLR2, FRK, FRY, FSCN1, FUT7, FYB1, GABPA, GALE, GALM, GAMT, GCAT, GCDH, GCN1, GDE1, GDPD1, GFPT1, GGH, GGT1, GLIPR2, GMDS, GMFG, GMPPA, GMPPB, GMPR, GMPR2, GNA11, GNB1, GNE, GNMT, GNPNAT1, GOSR2, GPC6, GPD2, GRAP, GRAP2, GRB2, GRB7, GRHPR, GSDMD, GSTA3, H1-0, HABP2, HACD3, HADHA, HADHB, HAT1, HAX1, HBS1L, HCLS1, HDHD3, HEPH, HERC6, HEXA, HEXB, HGFAC, HID1, HINT3, HK3, HM13, HMGB2, HNMT, HNRNPC, HNRNPD, HNRNPF, HNRNPL, HNRNPM, HOOK1, HPF1, HPRT1, HPSE, HRG, HSD17B10, HSDL1, HSPB1, HYOU1, ICOSLG, IDI1, IDS, IGF2R, IKZF1, IL16, IL18, IL2RG, ILF2, INMT, INPP5D, INPPL1, IRF5, IRF6, IRF8, IRGM, ISOC1, ITIH1, ITIH2, ITIH3, ITIH4, ITPR1, ITPR2, ITPR3, JCHAIN, KCNN4, KIFAP3, KLC3, KLK1, KLKB1, KNG1, KSR1, KYAT3, KYNU, LACC1, LARP4, LBH, LCAT, LCK, LCP2, LGMN, LIFR, LMAN1, LMAN2, LMF1, LMF2, LMNA, LPXN, LRP1, LRRN4, LSM4, LSM5, LSM8, LSS, LTBP4, LY6E, LY75, LYAR, LYVE1, MAGT1, MALT1, MANBA, MASP2, MATR3, MCAT, MCCC1, MCCC2, MCM2, MCM6, MCM7, MFAP5, MGAT1, MGAT2, MGST1, MIA2, MICOS13, MLEC, MMGT1, MOGS, MPC2, MPEG1, MRPL58, MRS2, MT-ATP8, MT-CO2, MTCH2, MTHFS, MTPN, MTREX, MTX1, MYDGF, MYH14, MYO6, MYOF, MYOM1, MZB1, NAAA, NAPSA, NCALD, NCK2, NFIC, NFIX, NFKBIB, NFKBIE, NFYC, NLRC3, NOMO1, NOP2, NOS1, NOVA1, NPL, NPM1, NPM3, NQO1, NUBP1, NUCB2, NUDT16L1, NUFIP2, OBP2A, ODR4, OPA1, ORM1, OSBP, OSTC, OSTF1, OXR1, P2RX4, P4HB, PADI2, PAK1, PAK4, PALMD, PARP1, PARP3, PARVG, PAX5, PCCA, PCCB, PCNA, PDCL3, PDE1B, PDE2A, PDE3A, PDE6D, PDIA5, PDK2, PEA15, PGP, PHB1, PHB2, PHGDH, PIGK, PIGR, PIGS, PIMREG, PIP, PLCG1, PLCG2, PLCL2, PLD4, PLEC, PLEK, PLIN2, PLIN3, PLIN4, PML, PMM2, POMC, PON1, PON3, PPIB, PPID, PPIL4, PPP1CA, PPP1R13B, PPP4C, PPP6R1, PPT2, PPWD1, PREB, PRELP, PRMT1, PROC, PROCR, PRPS1, PRPS2, PRRC1, PSMG3, PSMG4, PTGFRN, PTGR1, PTH2, PTK2B, PTK7, PTMA, PTPRK, PTPRM, PYCR2, PYGL, PZP, QKI, QSOX1, RAB15, RAB32, RAB3A, RAB3D, RAB43, RAB4A, RAB4B, RAC2, RAC3, RAMAC, RBBP4, RBBP7, RBM3, RBM38, RBM46, RBM47, RBM7, RBM8A, RCN1, RDH14, REEP5, REL, RELB, REPS2, RER1, RFT1, RGS10, RGS14, RHOG, RHOT1, RIDA, RIPK3, RPIA, RPL14, RPN1, RPN2, RRBP1, RTN3, SAA4, SACM1L, SALL2, SARDH, SASH3, SATB1, SCFD2, SCPEP1, SCYL1, SDHA, SDHB, SEC13, SEC62, SEC63, SELENOP, SELL, SERPINF2, SET, SETD2, SF3B5, SFXN1, SFXN3, SGK3, SHPK, SIDT2, SIL1, SIPA1, SKAP1, SLC25A10, SLC25A19, SLC25A6, SLC44A1, SLFN5, SMG7, SMPDL3A, SMR3A, SMU1, SND1, SNTB1, SNTB2, SNX18, SNX9, SOAT1, SORBS3, SOS2, SPAG1, SPART, SPCS1, SPCS2, SPCS3, SPP2, SQOR, SRP14, SRP54, SRP68, SRPRA, SRPRB, SRSF1, SRSF2, SRSF5, SRSF6, SRSF9, SSH1, SSRP1, SSU72, STAT4, STK39, STK4, STMN1, STN1, STT3A, STT3B, STX17, STX18, STX5, SULT1A1, SURF2, SURF4, SYNC, SYPL1, SYVN1, TACC2, TAP1, TAP2, TAPBP, TBL2, TCAF2, TDRD3, TDRD5, TECR, TES, TFRC, TGM2, THRB, TJP2, TLE3, TLE4, TMA7, TMCO1, TMED9, TMX1, TMX2, TPBGL, TPD52, TPM1, TPR, TRA2A, TRA2B, TRABD, TRAF5, TRNT1, TTC17, TTC7B, TWF2, UACA, UAP1, UBA5, UBAP2, UBE2I, UBR7, UBXN7, UCHL1, UEVLD, UFL1, UFM1, UFSP2, ULK1, UQCR10, UQCR11, UQCRB, UQCRC1, UQCRC2, UQCRH, UQCRQ, USB1, USH1G, USO1, VAV1, VAV3, VCAM1, VDAC1, VDAC2, VDAC3, VHL, VMAC, VRK3, VSX2, VWA8, WAS, WASL, WDFY4, WDR73, WIPF1, WIPF3, XYLB, YAP1, YIF1A, YIPF2, YIPF3, ZAP70, ZFPL1, ZMPSTE24, ZW10
